Source: Rummagene, which extracts columns of genes from supplementary tables. Genes are given as human symbols even where the study used another organism, and not in the table's order.

Genes (6): LAMP1 CD8A TIGIT CD226 NCAM1 CD69
Column: JIMR-2026-8647361-s001.docx-0-Antigen

Paper: PMC13570445
